Paper: PMC3878163
Source: Rummagene, which extracts columns of genes from supplementary tables. Genes are given as human symbols even where the study used another organism, and not in the table's order.

Column: v1.xml-Table_1-Drug_classes
Genes (6): ADCY9 ADRB2 ARG1 ARG2 NOS3 SPATS2L

Column: v1.xml-Table_2-Drug_class
Genes (5): ADCY9 CYP3A4 GLCCI1 STIP1 TBX21
